Paper: PMC7080960
Gene lists read by software from the paper's tables and supplementary files (Rummagene). Names were converted to human gene symbols, whatever the organism studied; row order is not kept.

Column: fbioe-08-00187.nxml--UCSC_Ref_gene_name
Caption: 10 key gene expression features. The 10 key gene expression features were given in **Table 3**  The 10 key gene expression features identified by BorutaEPN3EMDSMCO4F2RL2TMED1PSMC3PDZD11NUDT6TINAGGALNT5
Genes (6): VGF SHOX2 CNTNAP5 PDE4D TRIM59 FOXG1

Column: fbioe-08-00187.nxml--Gene_ID; fbioe-08-00187.nxml--Name
Genes (10): EMD TMED1 NUDT6 TINAG EPN3 F2RL2 GALNT5 PDZD11 PSMC3 SMCO4
